Source: Rummagene, which extracts columns of genes from supplementary tables. Genes are given as human symbols even where the study used another organism, and not in the table's order.

Genes (6): C2, C3, C4A, C5, C6, C7
Column: sensors-23-04131.nxml--
Caption: **Table 4**  Parameters decision of smart sensorsC1C2C3C4C5C6C7

Paper: PMC10146523
